Paper: PMC12884813
Source: Rummagene, which extracts columns of genes from supplementary tables. Genes are given as human symbols even where the study used another organism, and not in the table's order.

Column: ADVS-13-e09259-s002.pdf-4-CD3DCD3E_CD4
Genes (14): CCR7, ATP8B4, IL7R, CHST11, GZMB, FOXP3, BCL2, CD8A, SELL, CD79A, GZMA, GZMH, GZMK, MKI67

Column: ADVS-13-e09259-s002.pdf-138-Unnamed_6
Genes (16): RPS21, FAU, RPS23, RPS20, HTR1E, RPS16, RPS25, RPS18, RPS29, RPS15, RPS19, RPS27, RPS28, RPS17, RPS26, RPS24

Column: ADVS-13-e09259-s002.pdf-139-MAP3K1MAPK1
Genes (7): RB1, PIK3R1, NFKB1, RELA, MAPK3, PIK3CG, MAPK14

Column: ADVS-13-e09259-s002.pdf-140-CD72
Genes (6): FCGR2B, CD38, CD70, LILRB1, LILRB2, PDCD1
